Paper: PMC11260793
Source: Rummagene, which extracts columns of genes from supplementary tables. Genes are given as human symbols even where the study used another organism, and not in the table's order.

Column: Table1.DOCX-0-Gene_name
Genes (17): COL1A1, COL1A2, COL4A1, COL4A2, COL4A4, FBN1, FMOD, FST, INHBB, ITGA11, ITGA2, SDC1, SMAD7, SMAD9, THBS1, THBS2, TNC
